Paper: PMC11618686 (part 6 of 12)
Source: Rummagene, which extracts columns of genes from supplementary tables. Genes are given as human symbols even where the study used another organism, and not in the table's order.

Column: 42003_2024_7289_MOESM4_ESM.xlsx-Fig_2f_3_xls-gene_id
Genes (833): ABHD2 ABTB1 ACAP2 ACSL4 ACTG1 ACTR2 ADAR ADD3 ADGRE5 ADM ADSS2 AFF1 AGFG1 AGTPBP1 AHNAK AIF1 AKAP13 AKAP9 ALDH3B1 ALPK1 ALPL AMPD2 ANKRD11 ANKRD12 ANKRD22 ANKRD44 ANP32A ANP32B ANP32E ANXA1 ANXA2 ANXA3 ANXA5 AP1S2 AP3B1 APAF1 APOBEC3A APOL1 APOL6 ARAP2 ARFGEF1 ARG1 ARHGDIB ARHGEF40 ARHGEF6 ARID4B ARL6IP5 ARPC2 ARPC3 ARPC5 ASAP1 ASH1L ATF7IP ATG3 ATM ATP11B ATP5F1E ATP6AP2 ATP6V0A1 ATP6V0B ATP6V0E1 ATRX B2M B4GALT5 BACH1 BASP1 BATF2 BAZ1A BAZ2A BAZ2B BBX BCL2A1 BIRC6 BLTP1 BLZF1 BMAL1 BNIP2 BOD1L1 BPI BPTF BRD10 BROX BRWD3 BST1 BST2 BTAF1 BTG1 BTN3A1 BTNL8 C11orf58 C1GALT1 C9orf72 CAB39 CALCOCO2 CALHM6 CAMP CANX CAPG CAPZA1 CASP1 CAST CATIP CCDC125 CCDC146 CCL5 CCNI CCNL1 CCR1 CD14 CD24 CD274 CD44 CD46 CD47 CD59 CD74 CDC42EP3 CDC42SE2 CDC50A CDK12 CDK13 CEACAM1 CEACAM8 CEBPB CEBPD CELF2 CEP350 CERT1 CGAS CGGBP1 CHD1 CHD7 CIRSR CITED4 CKAP4 CLEC12A CLEC4D CLIC1 CLINT1 CLIP1 CLTC CMIP CMPK2 CMTM2 CMTM6 CNIH4 CNTRL COQ7 CORO1A COX6C COX7C CPNE3 CPPED1 CR1 CREB1 CREG1 CRISP3 CRYBG1 CSF3R CSGALNACT2 CSRNP1 CTSD CUL4B CXCL8 CXCR1 CXCR2 CYBB CYFIP2 CYLD CYP4F3 DAPP1 DDIT3 DDX17 DDX3X DDX3Y DDX46 DDX5 DDX6 DDX60 DDX60L DEK DGKD DHX36 DIAPH1 DICER1 DLD DMTF1 DMXL2 DNAJB1 DNAJB14 DNAJB9 DNAJC13 DNAJC3 DOCK11 DOCK8 DPYD DTX3L DUSP1 DUSP6 DYNLL1 DYNLT1 EDEM3 EEF1A1 EFHD2 EHD1 EIF1 EIF1AY EIF2AK2 EIF2S2 EIF3E EIF3H EIF4A3 EIF4G3 EIF5 EMB EML4 ENO1 EP300 EPS15 EPSTI1 ERAP2 EXOC1 EXOC6 F5 FAM107B FAM111A FAM8A1 FAR1 FAU FBXL5 FBXO11 FBXO9 FCGR1A FCGR2A FCGR3A FCGRT FCN1 FHIP2A FKBP15 FKBP8 FNBP1 FNDC3A FOS FOSB FOXN2 FPR1 FRYL FTH1 FTL FYB1 G0S2 GABARAP GAPT GAS7 GBP1 GBP2 GBP3 GBP4 GBP5 GCC2 GDI2 GIMAP4 GIT2 GK GMFG GNB2 GNB4 GNG2 GOLGA4 GOLGB1 GPAT3 GPBP1 GPI GPSM3 GPX1 GSR GSTO1 GSTP1 GYG1 H1-4 H2AC20 H3-3A H3-3B HBB HCAR2 HCAR3 HCK HCLS1 HDGF HELZ HERC5 HIF1A HIP1 HIPK1 HK1 HLA-B HLA-C HLA-DMA HLA-DRA HLA-DRB1 HMGB2 HMGN1 HMGN2 HNRNPA1 HNRNPA3 HNRNPF HNRNPH1 HNRNPM HNRNPR HP HP1BP3 HRH2 HSP90B1 ICAM1 ICAM3 IDO1 IER2 IER3 IER5 IFI16 IFI44 IFI44L IFI6 IFIH1 IFIT1 IFIT2 IFIT3 IFIT5 IFITM1 IFITM2 IFITM3 IFNAR1 IL1R2 IL6R INTS6 IRAK3 IREB2 IRF2BP2 ISG15 ITGA4 ITGAM ITGAX ITPR2 ITPRID2 ITSN2 JAK2 JAML JCHAIN JMJD1C JPT1 JUNB JUND KARS1 KCNE3 KCNJ2 KCTD12 KDM1B KDM7A KIDINS220 KIF1B KIF5B KLF5 KMT2C KPNB1 KTN1 LAP3 LAPTM5 LBR LCN2 LCP1 LDHA LGALS1 LGALS3 LGALS8 LGALS9 LIMD2 LNPEP LPCAT2 LPGAT1 LRG1 LRRK2 LSP1 LST1 LTA4H LTF LTN1 LUC7L3 LY6E LYPLA1 LYZ MACF1 MACROH2A1 MAML2 MAN1A2 MAP1LC3B MAPK14 MAT2B MBNL1 MBOAT2 MBOAT7 MCEMP1 MCL1 MCTP2 MDM4 ME2 MED25 MEF2A MEGF9 MIA3 MICU1 MIDN MIER1 MIS18BP1 MITD1 MLLT6 MME MMP25 MMP8 MMP9 MOB1A MOSPD2 MRPL51 MT-CO1 MT-ND1 MT-ND3 MT-ND5 MT2A MTDH MTF1 MTF2 MTPN MYADM MYCBP2 MYO1F MYO5A MYSM1 N4BP1 N4BP2L2 NABP1 NAP1L1 NBN NCBP3 NCF1 NCF2 NCF4 NCOA2 NCOA3 NCOA7 NFE2 NFE2L2 NFKBIA NFKBIZ NFXL1 NIN NINJ1 NIPBL NKG7 NKTR NLRC5 NOD2 NOP10 NPEPPS NPM1 NR4A2 NT5C2 NT5C3A NUB1 NUCB2 NUCLEOLIN NUP50 OAS1 OAS2 OAS3 OAZ1 OGA OGT OSBPL8 OSM P2RY14 PADI4 PAG1 PAK2 PANK2 PARP12 PARP14 PARP4 PARP8 PARP9 PBRM1 PCBP1 PCM1 PCNX1 PDCD6IP PDXK PELI1 PET100 PFN1 PGLYRP1 PHACTR1 PHACTR2 PHC2 PHF11 PHF23 PHIP PHOSPHO1 PIAS1 PICALM PIK3AP1 PIK3CA PIK3CB PIK3R1 PIKFYVE PILRA PKM PLAAT4 PLAC8 PLAUR PLBD1 PLEK PLEKHA2 PLK3 PLSCR1 PLXDC2 PML PNRC1 POLB POU2F2 PPIA PPP1R12A PPP1R15A PPP1R15B PPP1R3D PPP2R3C PPP2R5A PPP6R3 PRDM1 PRELID1 PRKCB PRP4K PRPF40A PRR13 PRRC2C PRRG4 PSMA4 PSTPIP2 PTBP3 PTGES3 PTMA PTP4A1 PTPN1 PTPN22 PTPRC PTPRJ PUM1 PYGL QKI R3HDM4 RAB27A RAB31 RAB8B RACK1 RAD21 RALB RALGAPA2 RANBP2 RARA RASA2 RBL2 RBM17 RBM25 RBM26 RBM3 RBM6 RBMX RBX1 REL RESF1 RETN RFLNB RHOB RICTOR RIF1 RIGI RIPK2 RIPOR2 RNASET2 RNF169 RNF213 RNF24 RO60 ROCK1 ROCK2 ROMO1 RPL10A RPL11 RPL13 RPL13A RPL19 RPL22 RPL24 RPL27 RPL3 RPL34 RPL35 RPL37A RPL4 RPL41 RPL5 RPL6 RPL7 RPL7A RPL8 RPLP0 RPLP1 RPLP2 RPS12 RPS13 RPS14 RPS19 RPS20 RPS23 RPS24 RPS27A RPS28 RPS4X RPS6 RPS7 RPS8 RPSA RSAD2 RSF1 RSL24D1 S100A11 S100A12 S100A8 S100A9 SAMD9 SAMD9L SAMHD1 SAT1 SCAF11 SCP2 SCPEP1 SEC14L1 SEC62 SEC63 SECTM1 SELL SEPHS2 SERPINA1 SERPINB1 SERPING1 SETX SH3BGRL SH3BGRL3 SH3GLB1 SIPA1L1 SIRPB1 SLAIN2 SLC11A1 SLC2A3 SLC40A1 SLC4A1AP SLCO4C1 SLK SLMAP SLTM SMAP2 SMARCC1 SMC3 SMC4 SMCHD1 SMG1 SNX10 SNX20 SOCS3 SORT1 SOS1 SOS2 SP1 SP100 SP110 SP140 SPART SPATA13 SPG11 SPI1 SRP54 SRPK1 SRSF5 SSR4 STAT1 STAT2 STAT3 STEAP4 STK38 STK4 STMP1 STN1 STOM STXBP3 STXBP5 SVIP SYNE1 SYNE2 TAGLN2 TALDO1 TANK TAOK1 TAP1 TBC1D2B TBL1XR1 TCIRG1 TCN1 TENT5A TES TET3 TFDP1 TGOLN2 THEMIS2 THOC2 THOC7 TIFA TIPRL TLE4 TLR6 TLR8 TMEM123 TMEM131 TMEM131L TMEM33 TMF1 TMSB10 TNFAIP3 TNFAIP6 TNFAIP8 TNFRSF10C TNFSF10 TNFSF13B TNKS2 TNPO3 TNRC6B TOMM7 TOP1 TOP2B TOPBP1 TOR1AIP1 TPM3 TPP1 TPST2 TPT1 TRAF3IP3 TRAFD1 TRANK1 TREM1 TRIB1 TRIM22 TRIM38 TRIM56 TRIP12 TSC22D3 TSEN34 TSPO TTC14 TUBA1A TUT4 TXNIP TYROBP U2SURP UBC UBE2D3 UBR5 UGCG UGP2 USP15 USP16 USP25 USP3 USP32 USP34 USP8 USP9X UTRN VAMP3 VAMP5 VAMP8 VCAN VCL VCPIP1 VIM VMP1 VNN2 VPS13B VPS13C VSIR WAPL WARS1 WASHC2C WASHC4 WDFY1 WDFY3 WIPF2 WSB1 XAF1 XIAP XPO1 XPO6 XRCC5 XRN1 YPEL3 YPEL5 YWHAH ZBED5 ZBP1 ZC3HAV1 ZCCHC2 ZEB2 ZFC3H1 ZFP36 ZFYVE16 ZKSCAN1 ZMAT2 ZMYM2 ZNF106 ZNF207 ZNF217 ZNF438 ZNF518A ZNF638 ZNF770 ZNFX1 ZRANB2 ZYX

Column: 42003_2024_7289_MOESM4_ESM.xlsx-Fig_2g_1_xls-gene_id
Genes (638): ABHD17A ABI3 ABTB1 ACAP2 ACSL4 ACTB ACTR2 ACTR3 ADAM10 ADAM8 ADAR ADD1 ADD3 ADGRG1 AHNAK ANKRD44 ANP32E ANXA1 ANXA2 AP2B1 APMAP APOL6 ARAP2 ARCN1 ARHGAP30 ARHGAP5 ARHGDIA ARHGDIB ARHGEF1 ARL4C ARPC1B ARPC5 ARRB2 ATF7IP ATG12 ATM ATP11B ATP5F1A ATP5ME ATP5MF ATP6V0B ATP8B2 ATRX ATXN7L3B BCL11B BCLAF1 BIRC3 BIRC6 BLCAP BLTP1 BPTF BRD7 BRMS1 BROX BSG BTG1 C16orf54 CAB39 CALR CAMLG CAPZA1 CBX5 CCDC186 CCDC66 CCDC88C CCL4 CCL5 CCND2 CCR7 CCSER2 CD164 CD226 CD28 CD3G CD46 CD48 CD69 CD7 CD74 CD81 CD8B CD99 CDC42 CDC42SE2 CDC50A CDK12 CDV3 CEBPB CEBPD CELF2 CEP350 CGGBP1 CHD3 CIRBP CITED2 CLIC1 CLIC3 CLTC CMPK1 CMTM2 CMTM3 CNOT6L CORO1A CPNE3 CRYBG1 CSDE1 CSF3R CST3 CST7 CTCF CTSD CTSW CX3CR1 CXCL8 CXCR2 CXCR4 CYBA CYLD DAZAP2 DCTN3 DDIT4 DDX17 DDX3Y DDX6 DDX60 DDX60L DHX9 DIAPH1 DNAJB1 DNAJB14 DOCK10 DOCK11 DOCK8 DOK2 DPP7 DTX3L DUSP1 DUSP2 EBPL EEF1B2 EEF1D EEF2 EIF1 EIF2AK2 EIF2S3 EIF3E EIF3H EIF4A2 EIF4B EIF4G2 EIF4G3 ELF1 ELK4 ELOB EMB ENO2 ENTPD4 EPRS1 EPS15 EPSTI1 ERAP1 ERAP2 ERBIN ESCO1 ETS1 EVL EWSR1 FAM107B FCGR3B FCRL6 FGFBP2 FGFR1OP2 FGR FLII FNBP1 FOS FOXN2 FOXP1 FPR1 FRYL FTH1 FTL FUBP1 FYB1 G0S2 G3BP1 GADD45B GBP1 GBP2 GBP4 GBP5 GIMAP2 GIMAP4 GLS GLUL GNLY GPBP1 GPR174 GPRIN3 GRSF1 GSPT1 GSTP1 GUSB GZMB GZMH GZMK GZMM H1-10 H1-2 H1-3 H1-4 H2AC20 H3-3A H3-3B H4C3 HBA1 HBA2 HBB HECA HECTD1 HELZ HERC1 HERPUD1 HLA-A HLA-DPB1 HLA-DRB1 HNRNPA2B1 HNRNPA3 HNRNPC HNRNPH1 HP1BP3 HSP90AA1 HSP90AB1 HSPA5 HUWE1 ICAM3 ICE1 ID2 IER2 IFI16 IFI44 IFI44L IFIT3 IFITM1 IFITM2 IFITM3 IFNAR1 IKZF1 IKZF3 IL2RG IL32 IL6ST IL7R INPP4B IPO7 IRF2 ITGA6 ITGB2 ITGB7 JUN JUNB JUND KAT2B KAT6A KDM5A KHDRBS1 KIF2A KLF12 KLF6 KMT2A KRAS KTN1 LAMTOR4 LARS1 LCK LCP1 LEF1 LGALS1 LIMD2 LNPEP LPAR6 LPIN2 LRPAP1 LRPPRC LSP1 LST1 LTAP1 LUC7L3 MACF1 MAF MAGT1 MALT1 MAN2A1 MAP3K2 MBNL1 MDFIC MDM4 ME2 MED1 MED13 MIA3 MIER1 MIF MIS18BP1 MITD1 MLH3 MNDA MOB1A MORC3 MRPL55 MSH2 MT-CO1 MT-CO2 MT-CO3 MT-CYB MT-ND4L MT-ND6 MTPN MUS81 MYCBP2 MYO1F N4BP2L2 NAP1L1 NAP1L4 NASP NBN NCOA3 NDUFA10 NDUFA13 NDUFB2 NDUFB8 NEDD8 NFKBIA NFKBIZ NHERF1 NIFK NINJ1 NKTR NMI NOP53 NPAT NSA2 NT5C3A NUB1 NUFIP2 OAS2 OGT OSBPL8 PABPC1 PAF1 PAK2 PARP14 PARP9 PAXX PCBP2 PCGF5 PCM1 PDCD4 PDCD6IP PDE3B PDIA3 PDS5A PET100 PFN1 PGAM1 PHC3 PHF11 PICALM PIK3R1 PIP4K2A PLAC8 PLEKHA2 PNRC1 PNRC2 POLR1F PPDPF PPP1CA PPP1CB PPP1CC PPP1R15A PPP6R3 PRAF2 PRDM2 PRF1 PRKAA1 PRKACB PRKDC PRKRIP1 PRPF3 PRPF40A PRPF8 PRR13 PRRC2B PRRC2C PSIP1 PSMA5 PSMA7 PSME1 PTBP3 PTGES3 PTMA PTP4A2 PTPN22 PTPRC PUM2 RAB5C RAB8B RABAC1 RANBP2 RASGRP1 RASGRP2 RASSF1 RBBP6 RBM26 RBM8A RCAN3 RESF1 REX1BD RFC1 RGS2 RHOT2 RIF1 RIGI RIPOR2 RNASET2 RNF213 RNF44 RO60 RPL10 RPL10A RPL19 RPL23 RPL23A RPL24 RPL27 RPL28 RPL3 RPL30 RPL32 RPL35A RPL37 RPL37A RPL38 RPL4 RPL41 RPL5 RPL6 RPL7A RPLP0 RPLP1 RPS11 RPS12 RPS13 RPS20 RPS21 RPS23 RPS24 RPS26 RPS27A RPS28 RPS29 RPS3 RPS4X RPS4Y1 RPS6 RPS6KA3 RPS7 RPS8 RPS9 RPSA RPSA2 RSL1D1 S100A12 S100A4 S100A8 S100A9 S1PR5 SAMD9 SAMD9L SAMHD1 SAR1A SASH3 SBNO1 SCAF11 SEL1L SELENOF SELENOH SELL SELPLG SERF2 SERINC1 SERINC3 SERPINA1 SET SETX SF3B1 SH2D2A SH3BGRL3 SH3KBP1 SHKBP1 SIGIRR SKIC3 SLAMF7 SLC16A7 SLC25A3 SLC25A5 SLC38A1 SLFN5 SMCHD1 SMG1 SMU1 SNX6 SOS1 SPCS3 SPN SPON2 SPSB3 SPTBN1 SRRM2 SRSF3 SRSF6 SSR1 STAG2 STARD7 STAT1 STAT2 STK17B STK4 STXBP2 SUN2 SUPT16H SUPT20H SUZ12 SYNE1 SYNE2 SYNRG TAF15 TAF1D TAGLN2 TARS1 TASOR TBC1D10C TBC1D4 TBCB TBCC TC2N TCF25 TCF7 TECPR1 TECR TESPA1 TGFB1 TGFBR3 TGOLN2 TIA1 TM9SF3 TMA7 TMED4 TMEM106B TMEM123 TMOD3 TMSB10 TMX3 TNFAIP3 TNFAIP8 TNFSF10 TNKS2 TNRC6A TNRC6B TOP1 TOP2B TPI1 TPM3 TPR TPT1 TRAM1 TRANK1 TRAPPC10 TRAT1 TRIM22 TRIM38 TRIM56 TRIP12 TRPM7 TSC22D3 TSC22D4 TSEN54 TSPAN32 TTC14 TTC3 TTN TUBA1A TXNIP TYROBP UBA52 UBA6 UBR5 UCP2 UFL1 UFM1 UHMK1 USP33 USP34 UTRN VBP1 VCPIP1 VNN2 VPS13A VPS13C VPS35 VSIR WAC WAPL WIPF1 WNK1 WWP1 XAF1 XPO1 XRCC5 XRN1 YWHAZ ZAP70 ZC3H14 ZC3HAV1 ZDHHC20 ZFP36 ZKSCAN1 ZMYM2 ZNF101 ZNF217 ZNF24 ZNF267 ZNF638 ZNF644 ZNF683 ZNF770 ZNF91 ZRANB2

Column: 42003_2024_7289_MOESM4_ESM.xlsx-Fig_2g_2_xls-gene_id
Genes (1315): AASDHPPT ABCE1 ABHD14A ABHD14B ABRACL ABT1 ACAA1 ACADM ACADVL ACBD3 ACSL4 ACTG1 ACTR2 ACTR3 ADAM10 ADAR ADD3 ADGRG1 ADRM1 ADSS2 AHNAK AHSA1 AIMP1 AK6 AKAP11 AKAP19 AKAP8L AMBRA1 AMD1 ANKLE2 ANKRD11 ANKRD12 ANKRD49 ANXA1 ANXA11 ANXA2R AP3S1 APC APMAP APOBEC3C APOBEC3G APOL3 APOL6 APRT ARB2A ARCN1 ARF1 ARF6 ARGLU1 ARHGAP4 ARHGAP45 ARHGDIA ARHGDIB ARHGEF3 ARID4B ARID5B ARIH2 ARL2 ARL6IP1 ARL6IP5 ARLN ARMC9 ARPC3 ARPC4 ARPC5 ASAH1 ASCC2 ASF1A ASNSD1 ASXL1 ATM ATP1A1 ATP2B1 ATP2B4 ATP5F1A ATP5F1E ATP5MC2 ATP5MC3 ATP5ME ATP5MF ATP5MG ATP5MK ATP5PB ATP5PD ATP5PO ATP6AP1 ATP6V0B ATP6V0E1 ATP6V1D ATP6V1G1 ATP8B2 AUP1 BABAM1 BAIAP2L1 BANF1 BATF BCAP29 BCAS2 BCAS3 BCL2A1 BCL7B BCL7C BEST1 BHLHE40 BIN2 BIRC3 BIRC6 BLOC1S1 BLOC1S4 BLOC1S6 BLTP1 BLTP2 BNIP2 BOD1L1 BRD2 BRD8 BRI3 BRK1 BSG BST2 BTF3 BTG1 BTG2 BTN3A1 BTN3A2 BUD23 C12orf57 C14orf119 C15orf61 C21orf91 C9orf78 CALCOCO2 CALM2 CALR CAMLG CAPNS1 CAPRIN1 CAPZA1 CARD16 CARS1 CASP8AP2 CBR1 CBX3 CBX5 CCDC124 CCDC82 CCDC90B CCL4 CCL5 CCND2 CCND3 CCT2 CCT5 CCT6A CD164 CD2 CD226 CD27 CD320 CD3G CD46 CD48 CD52 CD53 CD55 CD6 CD63 CD69 CD74 CD79B CD81 CD84 CDC37 CDC42 CDC42EP3 CDC5L CDK2AP2 CDV3 CEBPB CEP78 CGGBP1 CHCHD1 CHCHD2 CHCHD3 CHCHD7 CHD1 CHD2 CHD3 CHD4 CHMP1A CHMP1B CHMP4B CHMP5 CHORDC1 CHURC1 CIAO2A CIAO2B CIRBP CITED2 CITED4 CKLF CLDND1 CLIC1 CLK4 CLTA CLTC CLVS1 CMC2 CMTM3 CMTM7 CNOT1 CNOT6L CNPY2 CNST CNTRL COA3 COA4 COA6 COMMD3 COMMD6 COMMD7 COPB1 COPB2 COPS5 COPZ1 CORO1B COX14 COX17 COX5A COX5B COX6A1 COX7B COX7C COX8A CPNE3 CPSF2 CRBN CREB1 CREBZF CRIPT CSDE1 CSF3R CSKMT CSNK1A1 CSNK2B CSTB CTDNEP1 CTNNBL1 CTSC CTSD CTSW CX3CR1 CXCL8 CXCR4 CYB561D2 CYBC1 CYLD CYTH1 CZIB DAD1 DAPK1 DARS1 DAXX DAZAP2 DBI DCAF5 DCTN1 DDIT4 DDOST DDT DDX17 DDX21 DDX23 DDX24 DDX46 DDX5 DDX60 DECR1 DEDD2 DENND1C DENND2D DERL1 DGCR6L DGKA DGKZ DHPS DHX9 DNAJA1 DNAJB1 DNAJB6 DNAJC15 DNM2 DOCK11 DPP7 DPY30 DR1 DTX3L DUSP1 DUSP2 DYNC1H1 DYNLL1 DYNLRB1 DYNLT1 EAPP EBP EDF1 EEF1A1 EEF1B2 EEF1E1 EFCAB3 EFHD2 EHBP1L1 EIF1 EIF3A EIF3E EIF3H EIF3K EIF4A2 EIF4B EIF4E3 EIF4G2 EIF4H EIF5A EIF6 ELF1 ELF2 ELK4 EMB EMC10 EMD ENPP4 ENSA EOMES EPB41 EPRS1 EPSTI1 ERGIC2 ESD EVI2A EVI2B EWSR1 EXOC5 EZR FAM174C FAM32A FAM89B FAU FBL FBXW5 FCER1G FCGR3A FGFBP2 FGFR1OP2 FGL2 FIP1L1 FKBP1A FKBP2 FLII FLOT2 FMNL1 FNTA FOS FOXN2 FOXN3 FOXP1 FPR1 FRYL FTH1 FUS FXYD5 FYN FYRD1 G0S2 G3BP1 GABARAPL2 GADD45GIP1 GALNT1 GAREM1 GATA3 GBP1 GBP2 GBP3 GBP4 GBP5 GCDH GDI2 GEMIN7 GIMAP1 GIMAP2 GIMAP4 GIMAP6 GIMAP7 GIMAP8 GLIPR1 GLRX GLUL GNAI2 GNAS GNB2 GNG2 GNG5 GOLGA2 GOLGA4 GOPC GPI GPR171 GPR174 GPRIN3 GPSM3 GPX1 GRK6 GRPEL1 GSTO1 GTF2H5 GUK1 GZMA GZMH GZMM H1-10 H1-2 H1-3 H1-4 H2AC20 H2AJ H2AZ1 H2AZ2 H3-3A H3-3B H4C3 HADHA HBA2 HBB HBP1 HCLS1 HCST HEBP2 HECA HERPUD1 HIGD1A HIGD2A HINT1 HINT2 HLA-A HLA-DMA HLA-DRA HLA-E HMGB1 HMGN2 HNRNPA0 HNRNPA1 HNRNPA1L3 HNRNPA3 HNRNPAB HNRNPF HOOK2 HOPX HSBP1 HSD17B11 HSH2D HSP90AA1 HSP90B1 HSPA5 HSPA8 HSPB1 HSPD1 HSPE1 HSPH1 HUWE1 ICAM2 ICAM3 ICE2 ID2 IDH3B IDI1 IDS IER2 IER3IP1 IFI16 IFI35 IFI44L IFIT3 IFITM1 IFITM3 IGFBP7 IKZF3 IL10RA IL2RB IL2RG IL6ST IL7R ILRUN IMP3 ING3 INPP4B INPP5D IPCEF1 IPO7 IQGAP1 IRAK4 IRF1 IRF2 IRF2BP2 ISCU ITGA4 ITGB1 ITGB7 ITM2A JAK1 JPT1 JTB JUN JUNB JUND KARS1 KCNAB2 KDELR1 KDELR2 KDM5B KIAA0040 KLF13 KLF2 KLF3 KLF6 KLRD1 KLRF1 KMT2A KMT2C KMT2E KPNB1 KRAS KRIT1 KRT10 KXD1 LAIR1 LAIR2 LAMTOR1 LAPTM5 LARS1 LBH LCK LCP1 LDHA LDHB LEPROT LEPROTL1 LGALS8 LIMD2 LNPEP LPAR6 LPIN2 LPXN LRIF1 LRPAP1 LSM2 LSM4 LSM5 LSM6 LSM7 LSP1 LTB LTN1 LUC7L3 LYN LYZ MACF1 MACROH2A1 MAGT1 MAMDC2 MAN2A1 MAP2K2 MAP3K8 MAP4K1 MAP7D1 MAPK1IP1L MAT2B MAZ MBD4 MBNL1 MCL1 MCM3 MCUB MDH1 MDH2 ME2 MECOM MED1 MED10 MED11 MED15 MEF2D METTL23 MFNG MGAT4A MGST3 MIA2 MIA3 MICOS10 MICOS13 MIF MITD1 MKRN1 MLF2 MMP24OS MNDA MOB1A MOCS2 MORC3 MORF4L1 MORF4L2 MPLKIP MRFAP1 MRFAP1L1 MRPL18 MRPL20 MRPL34 MRPL42 MRPL43 MRPL50 MRPL51 MRPL52 MRPS14 MRPS16 MRPS18C MRPS6 MSH2 MSL3 MSN MT-ATP6 MT-ATP8 MT-CO1 MT-CO2 MT-CO3 MT-CYB MT-ND1 MT-ND3 MT-ND4 MT-ND4L MT1X MT2A MTCH1 MTIF3 MTLN MTPN MTRFR MXD1 MYCBP2 MYDGF MYL12A MYL12B MYO9B MYOM2 N4BP2L2 NAA10 NACA NAMPT NAP1L1 NAPA NARS1 NASP NBEAL1 NCBP2AS2 NCK1 NCKAP1L NCOA4 NCOR2 NCR3 NDUFA11 NDUFA13 NDUFA8 NDUFA9 NDUFAB1 NDUFAF3 NDUFAF4 NDUFB1 NDUFB3 NDUFB4 NDUFB5 NDUFB8 NDUFC2 NDUFS6 NDUFV1 NEDD8 NFKBIA NFKBIZ NIBAN1 NIFK NKG7 NKTR NMI NMT1 NOP10 NOP53 NOP56 NOP58 NPAT NSA2 NSD3 NSMCE3 NUCB1 NUDC NUDT5 NUP50 NUP62 OAS2 OAZ1 OCIAD1 OCIAD2 OGA OGT OOEP OPTN ORMDL2 OST4 OSTC OSTF1 OTUD5 P4HB PA2G4 PABPC3 PACS1 PAK2 PARP14 PARP4 PARP9 PATL2 PBXIP1 PCBP2 PCIF1 PCM1 PCNA PDCD10 PDCD6 PDCD6IP PDE3B PDHB PDIA3 PDLIM2 PEBP1 PELI1 PET100 PFDN6 PHB2 PIGS PIK3CD PIK3IP1 PIM1 PIN1 PIP4K2A PITPNB PJA2 PKM PLAAT3 PLAAT4 PLAC8 PLCL2 PLEK PLEKHA2 PLEKHA7 PLIN2 PMAIP1 PNRC2 POLR1H POLR2B POLR2E POLR2G POLR2L PPDPF PPIA PPID PPIE PPM1K PPP1CA PPP1CB PPP1CC PPP1R15A PPP1R18 PPP1R35 PPP2CA PPP2R2D PPP2R5C PPP3CC PPP4R3B PPP6R2 PPWD1 PRDM1 PRDX1 PRDX2 PRDX3 PREX1 PRF1 PRKACB PRKAR1A PRKCH PRKDC PRKRIP1 PRMT2 PRR13 PRRC2C PRSS23 PSAP PSENEN PSMA1 PSMA2 PSMA3 PSMA4 PSMA5 PSMB2 PSMB3 PSMB6 PSMB8 PSMB9 PSMC6 PSMD8 PSME1 PSME3IP1 PSMG2 PSPC1 PTBP3 PTGDR PTGES3 PTMA PTP4A2 PTPN18 PTPN22 PTPN4 PTPRA PTPRC PTPRE PUF60 PXN PYCARD PYCR2 R3HDM4 RAB10 RAB11A RAB11B RAB29 RAB5A RAB5C RAB5IF RABAC1 RAC2 RACK1 RALY RAN RANBP2 RAP1A RAP1B RARS1 RASAL2 RASAL3 RASGRP1 RASGRP2 RBBP6 RBFOX2 RBIS RBL2 RBM25 RBM26 RBM38 RBM5 RBM8A RBX1 RDH11 RECQL REEP5 RESF1 REX1BD RFC1 RGS2 RHBDF2 RHOA RHOH RIF1 RIGI RIN3 RLIM RNASET2 RNF125 RNF145 RNF149 RNF166 RNF181 RNF213 RNF7 RNH1 RO60 ROCK1 RPA3 RPL10 RPL10A RPL12 RPL13A RPL14 RPL15 RPL19 RPL21 RPL22 RPL23 RPL24 RPL26 RPL27 RPL27A RPL28 RPL29 RPL3 RPL30 RPL34 RPL35 RPL35A RPL37 RPL37A RPL38 RPL4 RPL41 RPL5 RPL6 RPL7 RPL7A RPL7L1 RPL8 RPL9 RPLP0 RPLP1 RPLP2 RPN2 RPS10 RPS11 RPS12 RPS13 RPS15A RPS16 RPS17 RPS18 RPS20 RPS21 RPS23 RPS24 RPS25 RPS26 RPS27A RPS27L RPS28 RPS29 RPS3 RPS3A RPS4Y1 RPS5 RPS6 RPS7 RPS8 RPS9 RPSA RSBN1L RTF1 RTF2 RTRAF RUNX3 S100A11 S100A12 S1PR1 S1PR4 S1PR5 SACM1L SAMD9 SAMD9L SAMHD1 SAP18 SARAF SARS1 SAT1 SATB1 SBDS SCAF8 SCAND1 SCOC SCP2 SDCBP SDF2 SDF4 SDHA SDHAF2 SDHC SDHD SDR39U1 SEC11A SEC14L1 SEC62 SELENOF SELENOH SELENOK SELENOM SELENOT SELL SEM1 SEPTIN1 SEPTIN6 SEPTIN7 SEPTIN9 SERINC3 SERPINB1 SERPINB6 SET SETX SF3A2 SF3B1 SF3B2 SFPQ SFT2D2 SH2D1A SH3BGRL SH3BP1 SHFL SIGIRR SIRAL2 SIT1 SKA2 SKAP1 SKIC3 SLAMF6 SLAMF7 SLC16A7 SLC25A3 SLC25A37 SLC27A4 SLC2A3 SLC35F1 SLC38A1 SLC3A2 SLC66A3 SLC75A1 SLFN5 SLIRP SLK SMARCC2 SMC4 SMG1 SMIM10L1 SMIM15 SMIM26 SMIM30 SMIM7 SMU1 SNAPIN SNRNP27 SNRPA SNRPD3 SNRPE SNRPF SNRPG SNRPN SNX5 SNX6 SOAT1 SOD2 SON SP4 SPATA13 SPCS2 SPCS3 SPN SPON2 SPSB3 SRA1 SRM SRP19 SRP54 SRPK2 SRRM1 SRRT SRSF1 SRSF2 SRSF3 SRSF6 SSBP1 SSH2 SSR1 SSR2 SSR3 ST3GAL5 ST6GAL1 STARD3NL STAT1 STAT2 STIM2 STING1 STIP1 STK24 STK38 STK4 STMN1 STOM STRAP STUB1 STX16 STXBP2 SUCLG1 SUMF2 SUMO2 SUMO3 SUN2 SUPT16H SUPT20H SUPT4H1 SUPT5H SVIP SYAP1 SYNCRIP SYNE1 SYNE2 SYNGR2 SYNRG SYTL3 TAF15 TAF1D TAF9 TAOK3 TAP1 TAP2 TARS1 TASOR TBC1D10C TBC1D4 TBK1 TCEA1 TCF25 TCP1 TENT2 TES TESPA1 TGFB1 THAP11 THAP5 THOC2 TIA1 TIAL1 TIGIT TIMM8B TIPE2 TLE5 TM9SF2 TMA7 TMBIM4 TMBIM6 TMC6 TMC8 TMCO1 TMED2 TMED5 TMED9 TMEM106B TMEM123 TMEM126B TMEM14B TMEM160 TMEM167A TMEM170A TMEM256 TMEM259 TMEM33 TMEM43 TMEM63A TMEM9B TMPO TMSB10 TMSB4X TMX1 TMX3 TNFAIP3 TNFAIP8 TNFRSF1A TNFRSF1B TNFSF10 TOB1 TOMM20 TOP2B TPM3 TPM4 TPP1 TPT1 TRABD TRADD TRAM1 TRANK1 TRAPPC1 TRAPPC6A TRAT1 TRIAP1 TRIM21 TRIM22 TRIM38 TRIM69 TRIP12 TRMT112 TRMT13 TRPM7 TSC22D3 TSC22D4 TSEN54 TSNAX TSPAN32 TSPYL2 TSR2 TSTD1 TTC39C TTN TUBA1A TUBB TUT4 TUT7 TWF2 TXNDC12 TXNDC17 TXNDC9 TXNIP TXNL1 TXNRD1 TYMP TYROBP UBA52 UBA6 UBALD2 UBE2D2 UBE2F UBE2L6 UBE2N UBE2V2 UBE3C UBL5 UBLCP1 UBR2 UGP2 UHMK1 UQCR11 UQCRB UQCRC1 UQCRFS1 UQCRH UQCRHL URI1 USO1 USP1 USP15 USP28 USP34 UTP11 UTP6 UXT VAMP2 VAMP8 VBP1 VCAN VCL VCPIP1 VDAC1 VIM VMA21 VPS13A VPS13C VPS35 VPS41 VPS4B VSIR VTI1B WAPL WARS1 WAS WASHC3 WASHC4 WBP11 WDR82 WDR83OS WNK1 WSB1 WTAP XAF1 XCL2 XIAP XPO1 XPO6 XRCC5 XRN1 YARS1 YIPF4 YPEL3 YPEL5 YWHAZ YY1 ZAP70 ZBP1 ZBTB38 ZBTB7A ZC3H13 ZC3H14 ZDHHC20 ZFAND2B ZFP36L1 ZFP36L2 ZMAT2 ZMYM4 ZNF146 ZNF217 ZNF22 ZNF24 ZNF428 ZNF639 ZNF652 ZNF655 ZNF706 ZNF770 ZNF90 ZNF91 ZNRD2 ZRSR2 ZYX

Column: 42003_2024_7289_MOESM4_ESM.xlsx-Fig_2g_3_xls-gene_id
Genes (840): AAK1 ABI3 ABRACL ACTB ACTG1 ACTR3 ADD1 ADGRG1 ADRB2 ADSS2 AHNAK AIMP1 AKAP17A AKAP19 AMBRA1 AMD1 ANKRD11 ANKRD12 ANXA2 ANXA2R AP2S1 APOBEC3C APOBEC3G APOL6 ARB2A ARGLU1 ARHGAP26 ARHGAP30 ARHGAP4 ARHGAP45 ARID5B ARIH2 ARL6IP1 ARLN ARMC9 ARPC1B ARPC2 ARPC3 ARPC4 ARPC5 ARRB2 ASF1A ATP1B3 ATP5F1E ATP5MC2 ATP5MC3 ATP5MF ATP5MG ATP5MK ATP5PB ATP5PO ATP6V0E1 ATP8B2 ATXN2L BABAM1 BAIAP2L1 BANF1 BBLN BCAS3 BCL11B BEST1 BLCAP BLOC1S1 BLOC1S4 BOD1L1 BRD2 BRD4 BRI3 BRK1 BST2 BTG1 BTG2 BTN3A2 C12orf57 C14orf119 C16orf54 CALM2 CALR CAMLG CARD16 CBX3 CCDC59 CCL4 CCL4L2 CCL5 CCND2 CCNDBP1 CCT6A CD164 CD2 CD300A CD3D CD48 CD52 CD53 CD6 CD63 CD74 CD81 CD8B CDC42EP3 CDC42SE2 CDK12 CDK2AP2 CDKN2D CDV3 CEBPB CEP350 CEP78 CHCHD2 CHCHD3 CHD2 CHD3 CHD4 CHMP1A CHMP1B CHORDC1 CHST12 CHURC1 CIAO2A CIAO2B CIRBP CISD3 CITED2 CITED4 CKLF CLDND1 CLEC2D CLIC1 CLIC3 CLTA CLVS1 CNOT1 CNPY2 COA3 COMMD3 COMMD6 COMMD7 COPB1 COPS9 COPZ1 CORO1A COX14 COX17 COX5A COX6A1 COX7B COX7C COX8A CREB1 CSF3R CSKMT CSNK1A1 CSNK1G2 CSNK2B CST7 CSTB CTBP1 CTDNEP1 CTNNBL1 CTSC CTSD CTSW CX3CR1 CYB561D2 CYBA CYBC1 CYTH1 DAD1 DAPK1 DAXX DAZAP1 DAZAP2 DBI DDIT4 DDT DDX21 DECR1 DENND2D DHRS7 DNAJA1 DNAJB1 DNAJC15 DPY30 DUSP1 DUSP2 DYNC1H1 DYNLL1 DYNLRB1 DYNLT1 EBAG9 EDF1 EEF1B2 EEF2 EFCAB3 EFHD2 EIF1 EIF1B EIF3A EIF3I EIF3K EIF4A3 EIF4B EIF4G3 EIF5A EIF6 ELF1 ELF2 ENO2 EPC1 EPRS1 EVI2A FAM174C FCER1G FCGR3A FCRL6 FGFBP2 FGL2 FGR FKBP1A FKBP2 FLOT2 FNBP1 FNTA FTL FYN FYRD1 G0S2 GABARAPL2 GAPDH GAREM1 GBP1 GBP4 GBP5 GCDH GDI2 GIMAP1 GIMAP2 GIMAP4 GIMAP6 GIMAP7 GLIPR1 GLRX GLUL GNAI2 GNAS GNG5 GNLY GOLGA4 GOLGA8A GOLGB1 GPBP1 GPX1 GRK2 GRK6 GRSF1 GSDMD GSPT1 GSTO1 GSTP1 GUSB GZMA GZMB GZMH H1-10 H1-2 H1-3 H1-4 H2AZ1 H2AZ2 H3-3A H3-3B H4C3 HBA1 HCST HEBP2 HERPUD1 HIGD1A HIGD2A HINT2 HLA-A HLA-DPA1 HLA-DPB1 HLA-DRA HLA-DRB1 HLA-E HMGN2 HNRNPA0 HNRNPA1 HNRNPA1L3 HNRNPA2B1 HNRNPA3 HNRNPDL HNRNPF HNRNPU HOOK2 HOPX HPS1 HSBP1 HSD17B11 HSP90B1 HSPA5 HSPA8 HSPB1 HSPE1 ICAM2 ID2 IDH3B IDS IER2 IFI27L2 IFI35 IFITM1 IFITM2 IFNGR1 IKZF3 IL2RB IL2RG ILK IMP3 IRF1 IRF2BP2 ITGA4 ITGB2 JAK1 JMJD1C JPT1 JTB JUN JUNB JUND KARS1 KDM5B KIF2A KLF13 KLF2 KLF3 KLRD1 KLRF1 KMT2A KMT2C KRT10 KTN1 LAIR1 LAMP1 LAMTOR2 LARS1 LBH LDHA LDHB LEPROTL1 LGALS1 LIMD2 LRIF1 LSM10 LSM2 LSM6 LTAP1 LTB LYN LYZ MACROH2A1 MAGOH MAMDC2 MAP3K8 MAPK1IP1L MAT2B MBNL1 MCUB MDH1 MEA1 MECOM MED15 MEF2D MESD METTL23 MGAT4A MGST3 MICOS10 MICOS13 MIEN1 MIER1 MIF MPLKIP MRFAP1 MRFAP1L1 MRPL18 MRPL34 MRPL43 MRPL51 MRPL52 MRPS12 MRPS18B MRPS18C MRPS6 MSN MT-ATP6 MT-ATP8 MT-CYB MT-ND4L MT2A MTIF3 MTLN MTPN MTRFR MUS81 MYL12A MYL12B MYOM2 NAA10 NAA38 NACA NAMPT NAPA NARS1 NBEAL1 NCBP2AS2 NCKAP1L NCOR2 NCR3 NDUFA1 NDUFA10 NDUFA11 NDUFA12 NDUFA13 NDUFA9 NDUFAF3 NDUFB1 NDUFB11 NDUFB2 NDUFB3 NDUFB4 NDUFB5 NDUFB7 NDUFB8 NDUFC2 NDUFS6 NDUFS7 NEDD8 NFKBIA NHERF1 NINJ1 NKG7 NOL8 NOP10 NOP53 NOP56 NOP58 NPRL2 NSA2 NSD3 NSMCE3 NT5C NUB1 OAZ1 OGA OOEP OPTN ORMDL2 ORMDL3 OST4 OSTC OSTF1 PA2G4 PABPC3 PAF1 PAIP2 PARP4 PAXX PCBP2 PCGF5 PCIF1 PDCD6 PDE3B PDHB PDLIM2 PELI1 PET100 PFDN6 PFN1 PHB2 PICALM PIK3IP1 PIK3R1 PIM1 PIP4K2A PITPNC1 PLAAT4 PLAC8 PLEK PLEKHA7 PLEKHF1 PLIN2 PMAIP1 PNRC1 POLR1F POLR1H POLR2B POLR2G POLR2L PPDPF PPIA PPP1R18 PPP1R35 PPP2CA PPP2R5C PRDM1 PRDX1 PRDX2 PRF1 PRKAR1A PRKCH PRPF3 PRPF40A PRR13 PRSS23 PSENEN PSIP1 PSMA1 PSMA2 PSMA4 PSMA5 PSMA7 PSMB2 PSMB3 PSMB8 PSMB9 PSMD13 PSMD8 PSME1 PSME3IP1 PTEN PTGER2 PTMA PTP4A2 PTPN4 PTPRA PYCARD PYCR2 R3HDM4 RAB11A RAB5C RAB5IF RAC2 RACK1 RAD21 RAN RAP1A RAP1B RASAL2 RBFOX2 RBIS RBL2 RBM3 RBM38 RBM39 RBMX RBX1 RDH11 REEP5 RESF1 RHBDF2 RHOA RLIM RNASET2 RNF125 RNF126 RNF145 RNF149 RNF166 RNF167 RNF181 RNF7 RO60 RPA2 RPF1 RPL10 RPL11 RPL12 RPL13A RPL14 RPL18A RPL19 RPL21 RPL22 RPL23 RPL23A RPL24 RPL26 RPL27 RPL27A RPL28 RPL3 RPL30 RPL34 RPL35 RPL35A RPL37 RPL37A RPL38 RPL41 RPL5 RPL6 RPL7 RPL7A RPL8 RPL9 RPLP2 RPS10 RPS11 RPS12 RPS13 RPS14 RPS15A RPS16 RPS17 RPS18 RPS20 RPS21 RPS23 RPS25 RPS26 RPS27A RPS27L RPS28 RPS29 RPS3 RPS3A RPS4X RPS5 RPS7 RPS8 RPSA RPSA2 RSL1D1 RTF2 RTRAF RUNX3 S100A10 S100A11 S100A4 S100A8 S100A9 S1PR1 S1PR4 S1PR5 SAMD9 SARAF SARS1 SASH3 SAT1 SBDS SCAND1 SCP2 SDF2 SDHA SDHAF2 SDHC SDHD SEC11A SEC13 SEC61B SEC62 SELENOH SELENOK SELENOT SELPLG SEM1 SEPTIN1 SEPTIN6 SEPTIN7 SEPTIN9 SERINC3 SERPINB1 SERPINB6 SET SF3B1 SF3B2 SFPQ SFT2D2 SH2D1A SH2D2A SH3BGRL3 SH3BP1 SH3KBP1 SHFL SIT1 SLAMF6 SLAMF7 SLC25A3 SLC25A37 SLC27A4 SLC2A3 SLC35F1 SLC38A2 SLFN5 SMAP2 SMARCC2 SMCHD1 SMIM26 SNRNP27 SNRPD2 SNRPD3 SNRPE SNRPG SNRPN SNX6 SOD2 SON SPCS1 SPCS2 SPN SPON2 SPTBN1 SRI SRRM1 SRSF1 SRSF11 SRSF3 SRSF5 SSBP1 SSBP4 SSR2 ST3GAL5 ST6GAL1 STAG1 STARD3NL STING1 STK17B STMN1 STOM STUB1 SUCLG1 SUMO2 SUPT4H1 SUPT5H SUZ12 SVIP SYNCRIP SYNE2 SYTL3 TAF15 TALDO1 TAP1 TAP2 TBCB TBX21 TCEA1 TCF25 TCF7 TECPR1 TECR TERF2IP TESPA1 TEX264 TGFB1 THOC2 TIA1 TIGIT TIMM17B TIMM8B TLE5 TM9SF3 TMBIM4 TMBIM6 TMCO1 TMED4 TMEM14B TMEM160 TMPO TMSB10 TMSB4X TNFAIP3 TNFSF10 TNRC6B TPI1 TPM4 TPST2 TPT1 TRABD2A TRAPPC1 TRMT112 TSC22D3 TSPYL2 TSTD1 TTC38 TUBA4A TUBB TUT4 TUT7 TWF2 TXNDC17 TXNIP TXNRD1 TYROBP UBA52 UBALD2 UBB UBE2A UBE2F UBE2L6 UBE3C UBL5 UBLCP1 UBR2 UCP2 UQCR10 UQCR11 UQCRB UQCRFS1 UQCRH UQCRHL URI1 USP15 UXT VAMP2 VAMP5 VAMP8 VDAC1 VIM VTI1B WAPL WASF2 WASHC3 WBP11 WDR1 WDR83OS WHAMM WTAP XPO6 YARS1 ZC3H13 ZFP36L2 ZFR ZMYM4 ZNF652 ZNF655 ZNF683 ZNF706 ZNF90

Column: 42003_2024_7289_MOESM4_ESM.xlsx-Fig_3b_xls-external_gene_name
Genes (76): ACTN1 ADIPOR1 AHNAK ALDH1A2 ANXA2 ANXA5 AP1S2 ARHGAP15 BCL2A1 BEST1 CD36 CD48 CD79A CEACAM3 CHSY1 CNN2 CR1 CTSD CX3CR1 CXCL8 CXCR4 CYBB DENND3 DNAJB1 DOCK5 DUSP1 DUSP2 EPHB1 FCGRT FCN1 FNDC3B FOS FOXO3 GCA H2AZ2 HBB HLA-C HLA-DMB HLA-E ITGAX JUNB JUND KDM6B MAP4K4 MCTP2 MPEG1 MYADM NFIL3 PDE3B PDE4B PIK3R5 PNRC1 PREX1 PROK2 PTPRE PYGL RAF1 RARA RGS2 RPS3A RUBCNL SDCBP SRPK2 SSH2 STK10 STK17B TMCC3 TNFAIP3 TRIB1 TSC22D3 VAMP5 VCAN WIPF1 XPO6 YPEL5 ZFP36

Column: 42003_2024_7289_MOESM4_ESM.xlsx-Fig_3b_xls-ensembl_gene_id
Genes (77): ACTN1 ADIPOR1 AHNAK ALDH1A2 ANXA2 ANXA5 AP1S2 ARHGAP15 BCL2A1 BEST1 CD36 CD48 CD79A CEACAM3 CHSY1 CNN2 CR1 CTSD CX3CR1 CXCL8 CXCR4 CYBB DENND3 DNAJB1 DOCK5 DUSP1 DUSP2 EPHB1 FCGRT FCN1 FNDC3B FOS FOXO3 GCA H2AZ2 HBB HLA-C HLA-DMB HLA-E ITGAX JUNB JUND KDM6B MAP4K4 MARCHF7 MCTP2 MPEG1 MYADM NFIL3 PDE3B PDE4B PIK3R5 PNRC1 PREX1 PROK2 PTPRE PYGL RAF1 RARA RGS2 RPS3A RUBCNL SDCBP SRPK2 SSH2 STK10 STK17B TMCC3 TNFAIP3 TRIB1 TSC22D3 VAMP5 VCAN WIPF1 XPO6 YPEL5 ZFP36

Column: 42003_2024_7289_MOESM4_ESM.xlsx-Fig_4b_2_xls-names
Genes (438): ABHD17A ABLIM1 ACTB ACTN4 ADGRG1 ADRB2 AGTPBP1 AHNAK AIF1 AKAP13 AKNA ANXA1 ANXA2 ANXA5 ANXA6 APMAP APOBEC3C APOBEC3G AQP3 ARAP2 ARF6 ARHGAP25 ARHGAP26 ARHGDIA ARL4C ARL6IP5 ARPC2 ARPC5L ARRB2 B2M BAIAP2L1 BATF BCL2 BEX3 BHLHE40 BIRC3 BRD2 BTF3 BTG2 C12orf75 C1orf162 C1orf21 CALM1 CALR CAMK4 CAP1 CAPN2 CAPNS1 CASP1 CASP8 CAST CBX5 CCDC107 CCL4 CCL4L2 CCL5 CCR7 CD2 CD247 CD27 CD28 CD320 CD3D CD3E CD3G CD52 CD58 CD6 CD7 CD74 CD81 CD8A CD8B CD99 CDC42EP3 CDK2AP2 CFL1 CHCHD3 CHMP1A CLDND1 CLEC2B CLEC2D CLIC1 CLIC3 CMC1 CMTM3 COMMD6 COX7C CST7 CTBP2 CTSC CTSW CYBA CYLD DAZAP2 DGKA DIAPH1 DNAJB6 DNAJC1 DUSP2 EEF1A1 EEF1B2 EEF1D EEF2 EFHD2 EID1 EIF3E EIF3H EIF4B EMB EMP3 EOMES EZR F2R FBXW5 FCER1G FCGR3A FCMR FCRL6 FLNA FOXP1 FYB1 FYN GAPDH GBP1 GBP4 GLIPR1 GLUL GNAI2 GNLY GPR183 GPR65 GRAP2 GUK1 GZMA GZMH GZMK GZMM H1-10 H1-3 H3-3B H4C3 HBA1 HBA2 HBB HCST HERPUD1 HINT1 HLA-B HLA-C HLA-DPA1 HLA-DPB1 HLA-DRA HLA-DRB1 HNRNPA1 HSP90B1 HSPA5 HSPB1 ID2 IDH2 IFNGR1 IGFBP7 IKZF3 IL10RA IL32 IL6ST IL7R INPP4B IQGAP2 ITGA4 ITGA6 ITGAL ITGB1 ITGB2 ITGB7 ITM2A JUN KLF3 KLF6 KLRF1 KLRG1 LAG3 LCK LCP1 LDHB LDLRAP1 LEF1 LEPROTL1 LGALS1 LIMS1 LITAF LPCAT1 LSP1 LTB LYAR LYST MACF1 MAF MAL MAP3K8 MATK MECOM MED15 MEF2D MGST3 MRPL10 MSN MT-ATP8 MT-CO1 MT-CYB MT-ND5 MYBL1 MYC MYL12B MYL6 MYO1F MYO1G NAA50 NACA NAP1L1 NBEAL1 NCOR2 NDUFB10 NENF NFKBIZ NHERF1 NICOL1 NKG7 NOP53 NOSIP NPM1 NUCB2 OOEP OPTN ORAI1 OXNAD1 PABPC1 PARP8 PATL2 PAXX PDIA3 PFN1 PIK3IP1 PIK3R1 PIM2 PIP4K2A PLAC8 PLEK PLEKHA7 PLP2 POMP PPDPF PPP1CA PPP1R18 PPP1R2 PPP2R5C PRDM1 PRKCB PRR5L PSMA7 PSMB9 PTMS PTP4A2 PTPN22 PTPN7 PTPRA PTPRC PYHIN1 RAB1B RAB27A RAB29 RAB5IF RABAC1 RACK1 RASSF1 RCAN3 REEP5 RGS10 RHBDF2 RNF149 RNF166 RNF167 RORA RPL10 RPL10A RPL11 RPL12 RPL13 RPL13A RPL14 RPL15 RPL18 RPL18A RPL19 RPL21 RPL22 RPL23 RPL23A RPL24 RPL26 RPL27 RPL27A RPL28 RPL29 RPL3 RPL30 RPL31 RPL32 RPL34 RPL35 RPL35A RPL36 RPL37 RPL37A RPL38 RPL39 RPL4 RPL41 RPL5 RPL6 RPL7 RPL7A RPL8 RPL9 RPLP0 RPLP1 RPLP2 RPS10 RPS11 RPS12 RPS13 RPS14 RPS15A RPS16 RPS18 RPS19 RPS2 RPS20 RPS21 RPS23 RPS24 RPS25 RPS26 RPS27 RPS27A RPS28 RPS29 RPS3 RPS3A RPS4X RPS4Y1 RPS5 RPS6 RPS7 RPS8 RPS9 RPSA RSL1D1 RUNX3 S100A10 S100A4 S100A6 S1PR5 SAMD3 SARAF SATB1 SELENOK SELENOS SELL SEPTIN7 SH2D1A SH2D1B SH2D2A SH3BGRL3 SH3GLB1 SH3KBP1 SIT1 SLAMF6 SLAMF7 SLC35F1 SLC75A1 SMDT1 SPON2 SPSB3 SPTBN1 SRGN SRRT SRSF7 SSBP4 ST13 STAT1 STOM SUB1 SYNE1 SYNE2 SYTL2 SYTL3 TBC1D4 TBX21 TCF7 TESPA1 TGFB1 TGFBR3 THEMIS TIGIT TLN1 TMEM123 TMEM160 TMEM50A TMX4 TNFAIP3 TNFRSF1B TNFSF10 TOMM7 TPST2 TPT1 TRABD2A TRAT1 TSC22D3 TSEN54 TSTD1 TTN TXK TXN TYROBP UBA52 USP28 UXT VASP WIPF1 XAF1 YWHAQ ZBTB38 ZBTB7A ZEB2 ZFP36L2 ZNF683 ZNF90
